Gene lists read by software from the paper's tables and supplementary files (Rummagene). Names were converted to human gene symbols, whatever the organism studied; row order is not kept.

Genes (29): ABCF1, AGK, ACTB, AKT1, ALAS1, APOBEC3G, ALK, ALDH2, AIF1, AKT2, ADAM33, ABL1, AMMECR1L, AFF4, AFF1, ACAD9, ACSL3, AFF3, ACTR3B, ANKRD55, ADGRE1, APC, ACLY, ACP5, ABI1, ANLN, APOBEC3B, ASIC2, ACKR3
Column: oncotarget-12-1540-s002.xlsx-Supplementary_Table_3-Supplementary_Table_3_The_gene_list_of_transcriptome_profiling_using_RNA

Genes (29): BCL10, ATM, ARNT, ATIC, APOC1, ATF1, BCL3, BANK1, AURKA, AQP9, BAG1, ASXL1, ASPSCR1, AXIN1, ATP8B2, BCL2A1, APOL3, BCL2, ATRX, ARID1A, BCL2L1, AXIN2, BCL11A, BCL11B, ATR, AR, ATP2B3, ATP1A1, B2M
Column: oncotarget-12-1540-s002.xlsx-Supplementary_Table_3-Unnamed_1

Genes (29): BRAF, BUB1B, BTK, CANT1, BRCA2, ARMH3, BIRC3, CAMTA1, BLM, BCORL1, BCL6, BCOR, CBFA2T3, C5AR1, BMPR1A, BIRC5, BLVRA, KNL1, CARS1, CBFB, CACNA1D, BRIP1, C3AR1, CBLB, CARD11, BRD4, BCL9, C1QC, BRCA1
Column: oncotarget-12-1540-s002.xlsx-Supplementary_Table_3-Unnamed_2

Genes (29): CD37, CD300C, CCNB1IP1, CD38, CCND2, CCL22, CCL18, CD1A, CD2, CD14, CD160, CD27, CD28, CD300E, CD1B, CCND1, CCNB1, CCR7, CCL5, CCL4, CCNE1, CCL19, CD3D, CCDC6, CD33, CD163, CD247, CCND3, CC2D1B
Column: oncotarget-12-1540-s002.xlsx-Supplementary_Table_3-Unnamed_3

Genes (29): CDK12, CDH1, CD74, CLDN5, CDK4, CD68, CDX1, CIC, CD69, CEACAM3, CD5, CDH5, CD40, CENPF, CD79B, CDC6, CD4, CDC20, CD8B, CLC, CDH3, CHD4, CD79A, CDC73, CLDN11, CEP55, CDKN2A, CDH11, CDK6
Column: oncotarget-12-1540-s002.xlsx-Supplementary_Table_3-Unnamed_4

Genes (29): CLEC6A, CLTC, CREB3L2, CNBP, CTSW, CNOT4, CST7, CLEC14A, CREBBP, CNOT10, CNTNAP3, CNOT3, CLTCL1, CLIC3, COL3A1, CTCF, CSF1R, CRLF2, CPVL, CREB3L1, COL1A1, CPA3, CRTC1, CTSV, CLIP1, CRISPLD2, CTNNB1, COL14A1, COG7
Column: oncotarget-12-1540-s002.xlsx-Supplementary_Table_3-Unnamed_5

Genes (29): DDIT3, CYP4F3, DHX16, DDB2, CXCL10, DNMT3A, DGKA, CUTA, DDX10, DROSHA, DDX3X, CYP39A1, DDX50, DDX5, DDX6, CXCR2, CXCL14, CUX1, DNM2, DNAJC14, CXCR4, DAXX, DPT, CXCR1, DIPK2B, EZHIP, DDR2, CXCL9, CXXC5
Column: oncotarget-12-1540-s002.xlsx-Supplementary_Table_3-Unnamed_6

Genes (29): ECSCR, EBF1, ETNK1, EHF, EIF3E, EP300, ERCC3, EREG, ERBB2, EIF4A2, EGFR, ERCC4, EDC3, EPS15, ERCC2, EML4, ERCC5, EPAS1, ERG, ERBB4, EGR2, EBI3, EIF2B4, ERC1, ESR1, ELK4, ELL, ELF4, ERBB3
Column: oncotarget-12-1540-s002.xlsx-Supplementary_Table_3-Unnamed_7

Genes (29): ETV6, FEV, FAS, F3, FAT1, F2RL3, FCN1, ETV1, FCGR2B, FERMT2, F13A1, EZH2, FCRL5, FBXW7, ETV5, FBXO38, EWSR1, FAT4, FCF1, FFAR2, FANCD2, FCER2, FCRL2, FCGR3B, ETV4, FCMR, FBLN1, FGFBP2, EXO1
Column: oncotarget-12-1540-s002.xlsx-Supplementary_Table_3-Unnamed_8

Genes (29): FLT3, G6PD, FLT4, FOXO4, FUBP1, GAB2, FOXP3, GAPDH, GLIS2, FHIT, GNLY, FOXC1, FLI1, GCNT4, FGFR1, FLT1, FUS, FGFR4, FOXA1, FGFR2, GAS7, GLI1, FPR1, FOXO1, FHDC1, FPR3, FIP1L1, MRM2, FGFR3
Column: oncotarget-12-1540-s002.xlsx-Supplementary_Table_3-Unnamed_9

Genes (28): GZMK, GPC3, H3C4, HDC, HPGDS, HPRT1, HAUS3, GRB7, GZMA, HAMP, HIF1A, HLA-DQA1, GPR4, GUSB, ACKR5, HIP1, GSTM1, GNPTAB, GZMH, HOXA11, HMGA2, HEY1, HDAC3, HCK, GPR160, GPATCH3, HNRNPA2B1, GZMB
Column: oncotarget-12-1540-s002.xlsx-Supplementary_Table_3-Unnamed_10

Genes (26): IL1B, IDO1, JAKMIP1, KLRK1, IL2RA, JAK1, IRF8, KDR, KEAP1, ISLR, ITK, IL4R, IL6ST, KLRB1, IL2RB, KIT, HRAS, KMT2A, KIF2C, KLF4, JAK3, KDM5A, JAK2, IL7R, IGF2BP3, KLRF1
Column: oncotarget-12-1540-s002.xlsx-Supplementary_Table_3-Unnamed_11

Genes (28): LZTR1, LIFR, LMNA, MCPH1, KRT14, LGR5, LILRB4, MAFB, LAMP3, MAST2, KY, MAPT, LTB, MAF, KRT17, LY86, KRT5, MAML2, LRP1B, MDM2, LEF1, LUM, MALT1, LCK, KRAS, MAST1, LST1, MAPK1
Column: oncotarget-12-1540-s002.xlsx-Supplementary_Table_3-Unnamed_12

Genes (29): MMRN1, MMRN2, MRPS5, MSH2, MIA, MZB1, MLH1, MLLT10, MTOR, MSR1, MKI67, MYCN, MMP11, MYBL2, MTMR14, MELK, MET, MYC, MMP9, MYCL, MYCT1, MMP12, MS4A6A, MLPH, MS4A1, MMP25, MFAP5, MSH6, MNDA
Column: oncotarget-12-1540-s002.xlsx-Supplementary_Table_3-Unnamed_13

Genes (29): NKG7, NUP214, NAGA, NAB2, NOTCH1, NAA16, NRAS, NTRK1, NUTM1, NCF2, NCOA2, NUF2, NTRK3, NCR1, NFE2L2, NUBP1, NFIB, NDC80, NF2, NONO, NOL7, NTRK2, NCOR2, NDRG1, NR4A3, NF1, NAT1, NRG1, NMUR1
Column: oncotarget-12-1540-s002.xlsx-Supplementary_Table_3-Unnamed_14

Genes (29): PHF1, PIAS1, PICALM, PGR, PDGFRB, PAX3, PDGFB, PAX5, PBX1, PDGFRA, PGLYRP1, P2RX5, PIK3CA, PIK3R4, PIM1, PAX7, PAX8, PDE8B, ORC6, PACS1, PHGDH, PAFAH1B2, PKD1L1, PALB2, PDCD1LG2, PER1, PLA2G7, PHOX2B, NUTM2B
Column: oncotarget-12-1540-s002.xlsx-Supplementary_Table_3-Unnamed_15

Genes (29): PTTG1, PPARG, PRKAR2A, PRPF38A, PMS2, PREX2, PRKCA, PPM1D, PRKAR1A, PRKACA, PRF1, QKI, POU5F1, PTPRB, PTGIS, PTPN13, PRDM16, POU2AF1, PTK6, PRKCE, PRELP, PTPRT, PPP6C, PPIA, PSIP1, PTEN, PRG2, POLR2A, PLAG1
Column: oncotarget-12-1540-s002.xlsx-Supplementary_Table_3-Unnamed_16

Genes (29): RANBP2, RRP15, RAF1, RET, RABEP1, RHOJ, RSPO2, RBM15, RBMS1, RRM2, RAP1GDS1, RARA, RPLP0, RCAN3, RBM10, RNF43, RNF216, RAC1, PTBP3, RSPO3, RHOA, RHEBL1, ROS1, RELA, RHOH, RB1, RBM45, RNF213, RAD21
Column: oncotarget-12-1540-s002.xlsx-Supplementary_Table_3-Unnamed_17

Genes (28): SFRP4, SDHA, RUNX1, SH2D1B, SLC37A2, SPOP, SFPQ, SMAD4, SIGLEC1, SFRP2, SF3A3, SAMSN1, SLC39A6, SLC45A3, SAP130, SOX18, SELL, SLC4A1AP, S1PR5, SCUBE2, SMAD2, SMAD3, SLC12A1, S100A12, SLCO2A1, SFRP1, SLC34A2, SMARCB1
Column: oncotarget-12-1540-s002.xlsx-Supplementary_Table_3-Unnamed_18

Genes (29): TBL1XR1, SSX4, TMEM119, SYNPO2, SSX1, TGFBR2, TFRC, TFE3, THEMIS, TBCEL, TACC1, STAB2, TBP, TET2, TLK2, TERT, SYCP1, STAP1, TCL1A, SUZ12, TACC3, TCF7L2, TBC1D4, TAS2R40, TMCC1, TAL1, TET1, STAT6, SS18
Column: oncotarget-12-1540-s002.xlsx-Supplementary_Table_3-Unnamed_19

Genes (28): VHL, USP6, TP63, USP8, TRAT1, TMEM45B, TUBB, UBE2C, VNN2, TRIM39, TPSAB1, TNFAIP3, UBE2T, TP53, TNFAIP6, TSC2, NCOR2, TYMS, TMPRSS2, UBASH3A, TMUB2, TSC1, USH1G, VPS33B, USP39, TTC31, VAV1, TSPYL1
Column: oncotarget-12-1540-s002.xlsx-Supplementary_Table_3-Unnamed_20

Genes (18): ZNF346, VSIG4, ZNF143, ZKSCAN5, VWF, ZFYVE19, WT1, WDFY2, WIF1, ZNF444, ZNF384, XPO1, YWHAE, ZC3H14, ZBTB16, WAS, ZNF703, ZFHX3
Column: oncotarget-12-1540-s002.xlsx-Supplementary_Table_3-Unnamed_21

Paper: PMC8310666
